Source: Rummagene, which extracts columns of genes from supplementary tables. Genes are given as human symbols even where the study used another organism, and not in the table's order.

Genes (167): ABLIM3, ACAP1, ACTN4, ADAMTS13, AGAP1, AJAP1, ARHGEF18, ARID3A, ATAD3A, ATG16L2, ATP11A, B4GALNT3, BAIAP2, BANP, BBX, BCR, BTBD19, C1orf105, CACNA1C, CARM1, CARNS1, CCN6, CCND1, CCR6, CD276, CD82, CDH23, CETP, CHD3, COL13A1, COL5A1, COL9A3, CSK, CTIF, CXXC5, CYTH4, D2HGDH, DHX30, DLGAP2, DUSP5, EFNA2, EGFR, EGLN2, EHMT1, ENO2, EPS8L2, EVL, FAM110B, FBXW8, FERMT3, FGF22, FOXK1, FRMD8, FXYD7, GGA1, GLI2, GNA15, GPSM1, GPT2, GRAMD4, GRM2, GSE1, GYPC, INF2, INTS15, JARID2, KASH5, KCNQ1, KDM4B, KDM6B, KLF11, KLHDC7B, KLHL30, LFNG, LRP5, LRRC23, LRRC27, LSP1, LYN, MAN2B2, MAP1S, MAPK15, MAPK8IP3, MGRN1, MNMIP1, MSLN, MYEOV, NAB2, NAV2, NFATC1, NFKBIB, NMNAT1, PACS2, PARD3B, PARVB, PDCD6, PIM3, PLCH2, PLEKHO1, PPP1R15A, PPP1R37, PPP2R5C, PRDM12, PRICKLE4, PRKCZ, PRMT1, PTBP1, PTPN12, PTPN6, PVRIG, RAB26, RAB40C, RAB8A, RGS14, RUFY3, RXRA, RYR1, SCAMP4, SFI1, SH3BP2, SIPA1L3, SKI, SLC12A3, SLC16A3, SLC34A3, SLC39A12, SLC39A14, SLC6A19, SLCO4A1, SLX9, SMARCB1, SNX18, SORBS3, ST14, STXBP2, SUN1, SUPT6H, TBC1D14, TBCD, TCIRG1, TESK1, THRA, TIGD5, TMPO, TNFRSF1B, TNFRSF8, TNNI2, TOM1, TOX2, TP53I13, TP73, TPSD1, TRIM46, TTLL10, TTYH2, TTYH3, UBE2QL1, VMP1, ZBTB38, ZC3H12A, ZC3H18, ZDHHC18, ZFPM1, ZMIZ2, ZNF362, ZNF517, ZNF710
Column: 40246_2016_71_MOESM5_ESM.xls-GeneDeck_enrichment_table_hypo-text_box_set

Genes (296): ABLIM3, ABTB3, ADAMTS15, ADAMTS16, ADCY1, ADCYAP1, ADRA2C, AFAP1L1, AGAP1, AHR, AJM1, AKR1E2, AMER3, ANO5, ASCL1, ASXL3, ATP8A2, B3GALT6, BEND6, BHLHE22, BMP2, BMP3, BRSK2, BTNL9, C3orf80, C8orf34, CACNG4, CADM2, CAMTA1, CCSER1, CDS1, CHAT, CHL1, CHN2, CHST8, CHSY3, CILP2, CLEC11A, CNTN4, CPLX2, CR1L, CTNNA2, CTSL, DENND3, DEPDC7, DKK1, DMRT2, DMRT3, DNAH9, DOCK1, DOCK5, DPP10, DPP6, DRD5, DSG2, DTNA, EEPD1, EMX1, EMX2, EN2, EPCAM, EPHA6, EPS8L1, EVX1, F2RL1, FAAH, FAM110B, FAM163A, FBLN1, FIP1L1, FMN2, FOXB2, FOXC1, FOXD2, FOXD3, FOXE1, FOXE3, FOXF1, FOXF2, FOXG1, FOXL1, FOXQ1, FOXR1, FZD10, FZD2, GABRA5, GABRG3, GAD1, GALNT13, GALNT17, GALNTL6, GATA3, GATA4, GATA6, GPC6, GPR158, GPR26, GPR27, GREM1, GRIA2, GRIN2D, GSX1, HMGA2, HMX2, HMX3, HOXC10, HOXC11, HOXC12, HOXC13, HOXC9, HOXD1, HOXD11, HOXD12, HOXD3, HOXD8, HS3ST2, HS3ST3B1, HSPA4L, HTR1E, ID4, IGLON5, IRAK3, IRX1, IRX5, IRX6, ISLR2, ITGA9, KAZN, KBTBD11, KCNC1, KCND2, KCNK1, KCNK2, KCNN2, KCNS3, LEP, LEPR, LHX2, LHX4, LHX9, LRAT, LRATD1, LRRC10B, LRRC71, MAL, MCF2L, MEIS1, MIPOL1, MLNR, MME, MMP2, MSX2, MYADM, MYOD1, NAALADL2, NAV2, NCAM2, NEFH, NEURL1, NPNT, NPR3, NPTX2, NR2F1, NR2F2, NRG1, NRTN, NTF3, NWD2, NXPH1, OLFM1, OLIG2, ONECUT2, ONECUT3, OSR2, OXR1, P2RY1, PAX1, PAX9, PCDH10, PCDH17, PCDH7, PCDHA13, PCDHA2, PCDHA3, PCDHA5, PCDHA7, PCDHA8, PCDHA9, PCDHAC1, PCDHGA1, PCDHGA3, PCDHGA5, PCDHGA6, PCDHGA8, PCDHGB1, PCDHGB2, PCDHGB3, PCDHGB4, PCDHGB5, PDE4B, PDGFRA, PDX1, PGCKA1, PHACTR1, PHLPP1, PIWIL1, PKP4, PLAAT1, PLCE1, POU4F2, POU4F3, PPARG, PPM1N, PPP2R3A, PRDM13, PREX2, PRKCA, PRKCH, PRMT8, PRRX1, PTF1A, PTGDR, PTPN13, PTPRM, RAB37, RAPGEF4, RBFOX1, RBM24, RGS9BP, RIMS1, RNF144A, RNF180, ROBO3, RYR2, RYR3, SALL3, SERTM1, SH3GL2, SH3GL3, SKOR1, SLC18A3, SLC24A3, SLC32A1, SLC35F1, SLC6A11, SLC6A2, SNAP25, SNCAIP, SNTG2, SOD3, SOWAHA, SOX1, SOX11, SOX14, SOX17, SOX2, SOX4, SOX9, SP5, SP9, SPAG6, SPATA18, SPDYA, SPEG, SSTR4, ST6GALNAC5, STXBP5L, SYNGR3, TAC1, TAFA1, TBX4, TDRD10, TEAD1, TENM3, TFAP2B, TFAP2C, TLX3, TMEM215, TMEM278, TOM1L1, TPBG, TRIM58, TSPAN15, UNC5D, UNC80, UNCX, VSTM2A, VSTM2B, VWA5B1, VWC2, WWC2, ZFPM2, ZIC1, ZIC2, ZNF454, ZNF534
Column: 40246_2016_71_MOESM5_ESM.xls-GeneDeck_enrichment_table_hyper-text_box_set

Genes (36): ATF2, ATF3, BATF, BCL11A, BCL3, BCLAF1, CEBPB, CREB1, EBF1, ELF1, EP300, ETS1, FOXM1, IRF4, MEF2A, MEF2C, MTA3, NFATC1, NFIC, PML, POU2F2, RAD21, REST, RUNX3, RXRA, SIX5, SP1, SPI1, SRF, STAT5A, TAF1, TCF12, TCF3, YY1, ZBTB33, ZEB1
Column: 40246_2016_71_MOESM6_ESM.xls-TFBS_G12878_in_HAIB_dataset-factor

Genes (80): ARID3A, ATF1, ATF3, BDP1, BHLHE40, BRCA1, BRF1, BRF2, CCNT2, CEBPB, CEBPZ, CHD1, CHD2, CTCF, E2F1, E2F4, E2F6, EBF1, ELK1, ELK4, EP300, GATA1, GATA2, GATA3, GTF2B, GTF2F1, HCFC1, HMGN3, HNF4A, HSF1, IKZF1, IRF1, IRF3, JUN, KAT2A, KDM5B, MAX, MAZ, MYC, NFE2, NFYA, NFYB, NR2C2, POLR3A, PPARGC1A, PRDM1, RCOR1, RFX5, SETDB1, SIN3A, SIRT6, SMARCA4, SMARCB1, SMARCC1, SMARCC2, SMC3, SREBF1, SREBF2, STAT1, STAT2, STAT3, SUPT20H, SUZ12, TAL1, TBL1XR1, TBP, TCF7L2, TFAP2A, UBTF, USF2, WRNIP1, XRCC4, YY1, ZC3H11A, ZKSCAN1, ZNF217, ZNF263, ZNF274, ZNF384, ZZZ3
Column: 40246_2016_71_MOESM6_ESM.xls-TFBS_All-Unnamed_4

Genes (25): CBX2, CBX3, CBX8, CHD1, CHD4, CHD7, CTCF, EZH2, H2AZ1, HDAC1, HDAC2, HDAC6, KAT2B, KDM1A, KDM4A, KDM5B, NSD2, PHF8, RBBP5, REST, RNF2, SAP30, SETDB1, SIRT6, SUZ12
Column: 40246_2016_71_MOESM6_ESM.xls-Histone_All-Unnamed_4

Genes (295): ABTB3, ADAMTS15, ADAMTS16, ADCY1, ADCYAP1, ADRA2C, AFAP1L1, AGAP1, AHR, AJM1, AKR1E2, AMER3, ANO5, ASCL1, ASXL3, ATP8A2, B3GALT6, BEND6, BHLHE22, BMP2, BMP3, BRSK2, BTNL9, C3orf80, C8orf34, CACNG4, CADM2, CAMTA1, CCSER1, CDS1, CHAT, CHL1, CHN2, CHST8, CHSY3, CILP2, CLEC11A, CNTN4, CPLX2, CR1L, CTNNA2, CTSL, DENND3, DEPDC7, DKK1, DMRT2, DMRT3, DNAH9, DOCK1, DOCK5, DPP10, DPP6, DRD5, DSG2, DTNA, EEPD1, EMX1, EMX2, EN2, EPCAM, EPHA6, EPS8L1, EVX1, F2RL1, FAAH, FAM110B, FAM163A, FBLN1, FIP1L1, FMN2, FOXB2, FOXC1, FOXD2, FOXD3, FOXE1, FOXE3, FOXF1, FOXF2, FOXG1, FOXL1, FOXQ1, FOXR1, FZD10, FZD2, GABRA5, GABRG3, GAD1, GALNT13, GALNT17, GALNTL6, GATA3, GATA4, GATA6, GPC6, GPR158, GPR26, GPR27, GREM1, GRIA2, GRIN2D, GSX1, HMGA2, HMX2, HMX3, HOXC10, HOXC11, HOXC12, HOXC13, HOXC9, HOXD1, HOXD11, HOXD12, HOXD3, HOXD8, HS3ST2, HS3ST3B1, HSPA4L, HTR1E, ID4, IGLON5, IRAK3, IRX1, IRX5, IRX6, ISLR2, ITGA9, KAZN, KBTBD11, KCNC1, KCND2, KCNK1, KCNK2, KCNN2, KCNS3, LEP, LEPR, LHX2, LHX4, LHX9, LRAT, LRATD1, LRRC10B, LRRC71, MAL, MCF2L, MEIS1, MIPOL1, MLNR, MME, MMP2, MSX2, MYADM, MYOD1, NAALADL2, NAV2, NCAM2, NEFH, NEURL1, NPNT, NPR3, NPTX2, NR2F1, NR2F2, NRG1, NRTN, NTF3, NWD2, NXPH1, OLFM1, OLIG2, ONECUT2, ONECUT3, OSR2, OXR1, P2RY1, PAX1, PAX9, PCDH10, PCDH17, PCDH7, PCDHA13, PCDHA2, PCDHA3, PCDHA5, PCDHA7, PCDHA8, PCDHA9, PCDHAC1, PCDHGA1, PCDHGA3, PCDHGA5, PCDHGA6, PCDHGA8, PCDHGB1, PCDHGB2, PCDHGB3, PCDHGB4, PCDHGB5, PDE4B, PDGFRA, PDX1, PGCKA1, PHACTR1, PHLPP1, PIWIL1, PKP4, PLAAT1, PLCE1, POU4F2, POU4F3, PPARG, PPM1N, PPP2R3A, PRDM13, PREX2, PRKCA, PRKCH, PRMT8, PRRX1, PTF1A, PTGDR, PTPN13, PTPRM, RAB37, RAPGEF4, RBFOX1, RBM24, RGS9BP, RIMS1, RNF144A, RNF180, ROBO3, RYR2, RYR3, SALL3, SERTM1, SH3GL2, SH3GL3, SKOR1, SLC18A3, SLC24A3, SLC32A1, SLC35F1, SLC6A11, SLC6A2, SNAP25, SNCAIP, SNTG2, SOD3, SOWAHA, SOX1, SOX11, SOX14, SOX17, SOX2, SOX4, SOX9, SP5, SP9, SPAG6, SPATA18, SPDYA, SPEG, SSTR4, ST6GALNAC5, STXBP5L, SYNGR3, TAC1, TAFA1, TBX4, TDRD10, TEAD1, TENM3, TFAP2B, TFAP2C, TLX3, TMEM215, TMEM278, TOM1L1, TPBG, TRIM58, TSPAN15, UNC5D, UNC80, UNCX, VSTM2A, VSTM2B, VWA5B1, VWC2, WWC2, ZFPM2, ZIC1, ZIC2, ZNF454, ZNF534
Column: 40246_2016_71_MOESM3_ESM.xls-Hyper_C-DMR_gene_list-ABLIM3

Genes (167): ACAP1, ACTN4, ADAMTS13, AGAP1, AJAP1, ARHGEF18, ARID3A, ATAD3A, ATG16L2, ATP11A, B4GALNT3, BAIAP2, BANP, BBX, BCR, BTBD19, C1orf105, CACNA1C, CARM1, CARNS1, CCN6, CCND1, CCR6, CD276, CD82, CDH23, CETP, CFAP99, CHD3, COL13A1, COL5A1, COL9A3, CSK, CTIF, CXXC5, CYTH4, D2HGDH, DHX30, DLGAP2, DUSP5, EFNA2, EGFR, EGLN2, EHMT1, ENO2, EPS8L2, EVL, FAM110B, FBXW8, FERMT3, FGF22, FOXK1, FRMD8, FXYD7, GGA1, GLI2, GNA15, GPSM1, GPT2, GRAMD4, GRM2, GSE1, GYPC, INF2, INTS15, JARID2, KASH5, KCNQ1, KDM4B, KDM6B, KLF11, KLHDC7B, KLHL30, LFNG, LRP5, LRRC23, LRRC27, LSP1, LYN, MAN2B2, MAP1S, MAPK15, MAPK8IP3, MGRN1, MNMIP1, MSLN, MYEOV, NAB2, NAV2, NFATC1, NFKBIB, NMNAT1, PACS2, PARD3B, PARVB, PDCD6, PIM3, PLCH2, PLEKHO1, PPP1R15A, PPP1R37, PPP2R5C, PRDM12, PRICKLE4, PRKCZ, PRMT1, PTBP1, PTPN12, PTPN6, PVRIG, RAB26, RAB40C, RAB8A, RGS14, RUFY3, RXRA, RYR1, SCAMP4, SFI1, SH3BP2, SIPA1L3, SKI, SLC12A3, SLC16A3, SLC34A3, SLC39A12, SLC39A14, SLC6A19, SLCO4A1, SLX9, SMARCB1, SNX18, SORBS3, ST14, STXBP2, SUN1, SUPT6H, TBC1D14, TBCD, TCIRG1, TESK1, THRA, TIGD5, TMPO, TNFRSF1B, TNFRSF8, TNNI2, TOM1, TOX2, TP53I13, TP73, TPSD1, TRIM46, TTLL10, TTYH2, TTYH3, UBE2QL1, VMP1, ZBTB38, ZC3H12A, ZC3H18, ZDHHC18, ZFPM1, ZMIZ2, ZNF362, ZNF517, ZNF710
Column: 40246_2016_71_MOESM3_ESM.xls-Hypo_C-DMR_gene_list-ABLIM3

Paper: PMC4965721
